Paper: PMC3790783
Gene lists read by software from the paper's tables and supplementary files (Rummagene). Names were converted to human gene symbols, whatever the organism studied; row order is not kept.

Column: pone.0074912.s016.xlsx-Sheet1-S_Table_12_P_value_overlap_of_the_top_transcription_regulators_of_the_core_DEGs_in_spleen_liver_and_lung_under_different_treatment_conditions_in_9V_null_vs_WT
Caption: to vela-treated spleens, whereas E2f4 (E2F transcription factor 4) was unique to imig-treated spleens (**Table S12**)  (XLSX)  Click here for additional data file
Genes (22): TBX2 CEBPA STAT3 NR5A2 SMARCA4 NFKB1 NRF1 JUN E2F1 MYC RBPJL NFE2L2 MYCN RORA E2F4 TEAD4 PPARA ELL EGR1 MYOD1 RORC KLF13

Column: pone.0074912.s012.xlsx-Sheet1-Unnamed_0
Caption: and showed increased expression levels in saline-, imig-, and vela- treated samples. Ten DEGs (**Table S8**)  (XLSX)  Click here for additional data file
Genes (7): KLF1 EPOR ISG15 RPL18 GFI1B HMBS CD1D
